Paper: PMC5443557 (part 1 of 2)
Source: Rummagene, which extracts columns of genes from supplementary tables. Genes are given as human symbols even where the study used another organism, and not in the table's order.

Column: pone.0178316.s004.xls-Table_G-Unnamed_7
Caption: enrichment of MPNST vs. NF up- and downregulated genes (Tables A to F in **S4 Table**)  Functional characterization of the MPNST vs. NF gene signature.(XLS)  Click here for additional data file
Genes (6): CHEK1 COL1A2 DBF4 MCM2 PCNA SGO1

Column: pone.0178316.s004.xls-Table_G-Unnamed_8
Caption: enrichment of MPNST vs. NF up- and downregulated genes (Tables A to F in **S4 Table**)  Functional characterization of the MPNST vs. NF gene signature.(XLS)  Click here for additional data file
Genes (6): CHEK1 COL2A1 FBXO5 IGFBP3 MCM4 RFC4

Column: pone.0178316.s004.xls-Table_G-Unnamed_10
Caption: enrichment of MPNST vs. NF up- and downregulated genes (Tables A to F in **S4 Table**)  Functional characterization of the MPNST vs. NF gene signature.(XLS)  Click here for additional data file
Genes (5): AURKA COL11A1 MCM2 PCNA RRM2

Column: pone.0178316.s004.xls-Table_G-Unnamed_11
Caption: enrichment of MPNST vs. NF up- and downregulated genes (Tables A to F in **S4 Table**)  Functional characterization of the MPNST vs. NF gene signature.(XLS)  Click here for additional data file
Genes (5): BUB1 CCNB1 COMP MCM4 RFC4

Column: pone.0178316.s004.xls-Table_K-Unnamed_6
Caption: enrichment of MPNST vs. NF up- and downregulated genes (Tables A to F in **S4 Table**)  Functional characterization of the MPNST vs. NF gene signature.(XLS)  Click here for additional data file
Genes (11): BIRC5 BUB1B CCNA2 CDC45 CDT1 COL5A2 GINS2 MCM4 SKA1 TYMS UBE2C

Column: pone.0178316.s004.xls-Table_K-Unnamed_7
Caption: enrichment of MPNST vs. NF up- and downregulated genes (Tables A to F in **S4 Table**)  Functional characterization of the MPNST vs. NF gene signature.(XLS)  Click here for additional data file
Genes (16): CCNB2 CDC20 CDC45 CDC6 CDT1 COL4A5 DBF4 GMNN MAD2L1 MCM4 MCM6 NDC80 RFC4 RRM2 SPC24 TYMS

Column: pone.0178316.s004.xls-Table_K-Unnamed_8
Caption: enrichment of MPNST vs. NF up- and downregulated genes (Tables A to F in **S4 Table**)  Functional characterization of the MPNST vs. NF gene signature.(XLS)  Click here for additional data file
Genes (16): BIRC5 BUB1B CCNB1 CDC45 CDT1 COL2A1 DBF4 GINS1 GMNN MCM4 MCM6 PLK4 RFC4 RRM2 SPDL1 UBE2C

Column: pone.0178316.s004.xls-Table_K-Unnamed_9
Caption: enrichment of MPNST vs. NF up- and downregulated genes (Tables A to F in **S4 Table**)  Functional characterization of the MPNST vs. NF gene signature.(XLS)  Click here for additional data file
Genes (13): CACNA1G CCNA2 CDC45 CDT1 CENPF CENPH GINS2 GMNN MAD2L1 MCM4 MCM6 NDC80 PCNA

Column: pone.0178316.s004.xls-Table_K-Unnamed_10
Caption: enrichment of MPNST vs. NF up- and downregulated genes (Tables A to F in **S4 Table**)  Functional characterization of the MPNST vs. NF gene signature.(XLS)  Click here for additional data file
Genes (14): CCNA2 CDC45 CDK2 CDT1 CENPE CENPH CENPU CHEK1 COL1A1 FBXO5 MCM2 MCM4 MCM6 PCNA

Column: pone.0178316.s004.xls-Table_K-Unnamed_11
Caption: enrichment of MPNST vs. NF up- and downregulated genes (Tables A to F in **S4 Table**)  Functional characterization of the MPNST vs. NF gene signature.(XLS)  Click here for additional data file
Genes (11): CDC6 CDK2 CDT1 CENPA CHEK1 COL1A2 FBXO5 MCM2 MCM4 MCM6 SPDL1

Column: pone.0178316.s004.xls-Table_K-Unnamed_12
Caption: enrichment of MPNST vs. NF up- and downregulated genes (Tables A to F in **S4 Table**)  Functional characterization of the MPNST vs. NF gene signature.(XLS)  Click here for additional data file
Genes (11): CCNA2 CDC20 CDC6 CDK2 CENPU GINS1 KNTC1 MCM2 MCM6 PCNA SPC24

Column: pone.0178316.s004.xls-Table_K-Unnamed_13
Caption: enrichment of MPNST vs. NF up- and downregulated genes (Tables A to F in **S4 Table**)  Functional characterization of the MPNST vs. NF gene signature.(XLS)  Click here for additional data file
Genes (10): CCNA2 CCNB1 CDC20 CDC6 FBXO5 KIF23 KIF2C MCM2 RAD21 RFC4

Column: pone.0178316.s004.xls-Table_K-Unnamed_14
Caption: enrichment of MPNST vs. NF up- and downregulated genes (Tables A to F in **S4 Table**)  Functional characterization of the MPNST vs. NF gene signature.(XLS)  Click here for additional data file
Genes (9): BUB1B CCNB1 CCNB2 CDC6 CDK2 LIG1 MCM2 SKP2 ZWILCH

Column: pone.0178316.s004.xls-Table_K-Unnamed_15
Caption: enrichment of MPNST vs. NF up- and downregulated genes (Tables A to F in **S4 Table**)  Functional characterization of the MPNST vs. NF gene signature.(XLS)  Click here for additional data file
Genes (7): AURKB CDC6 GINS1 GINS2 KNTC1 RFC4 ZWINT

Column: pone.0178316.s004.xls-Table_K-Unnamed_16
Caption: enrichment of MPNST vs. NF up- and downregulated genes (Tables A to F in **S4 Table**)  Functional characterization of the MPNST vs. NF gene signature.(XLS)  Click here for additional data file
Genes (7): AURKB BUB1B CCNB1 KIF20A MCM2 NEK2 PCNA

Column: pone.0178316.s004.xls-Table_K-Unnamed_17
Caption: enrichment of MPNST vs. NF up- and downregulated genes (Tables A to F in **S4 Table**)  Functional characterization of the MPNST vs. NF gene signature.(XLS)  Click here for additional data file
Genes (6): GINS1 KIF2C LIG1 MAD2L1 MCM4 SKP2

Column: pone.0178316.s004.xls-Table_K-Unnamed_18
Caption: enrichment of MPNST vs. NF up- and downregulated genes (Tables A to F in **S4 Table**)  Functional characterization of the MPNST vs. NF gene signature.(XLS)  Click here for additional data file
Genes (7): CDC6 CDK2 GINS2 MCM6 RRM2 UBE2C ZWILCH

Column: pone.0178316.s004.xls-Table_K-Unnamed_19
Caption: enrichment of MPNST vs. NF up- and downregulated genes (Tables A to F in **S4 Table**)  Functional characterization of the MPNST vs. NF gene signature.(XLS)  Click here for additional data file
Genes (6): AURKA BUB1 CDK2 LIG1 MAD2L1 PCNA

Column: pone.0178316.s004.xls-Table_K-Unnamed_20
Caption: enrichment of MPNST vs. NF up- and downregulated genes (Tables A to F in **S4 Table**)  Functional characterization of the MPNST vs. NF gene signature.(XLS)  Click here for additional data file
Genes (6): CCNB2 CDK2 CENPF CKS1B PCNA ZWINT

Column: pone.0178316.s004.xls-Table_O-Unnamed_6
Caption: enrichment of MPNST vs. NF up- and downregulated genes (Tables A to F in **S4 Table**)  Functional characterization of the MPNST vs. NF gene signature.(XLS)  Click here for additional data file
Genes (17): ADA ALG3 ALYREF B4GALT7 BAK1 CDK2 COL1A1 FARSB MPHOSPH6 NME6 POLD3 POLR3C POMP RAD50 RNASEH2A RPL35 SEC61B

Column: pone.0178316.s004.xls-Table_O-Unnamed_7
Caption: enrichment of MPNST vs. NF up- and downregulated genes (Tables A to F in **S4 Table**)  Functional characterization of the MPNST vs. NF gene signature.(XLS)  Click here for additional data file
Genes (19): ALG10B B3GAT2 C1D CDK4 COL1A2 ERCC8 FEN1 MSH6 NME6 PDIA6 POLD3 POLR1D POLR3C PSMA1 RPL13A SEC63 SF3B4 WARS2 YWHAQ

Column: pone.0178316.s004.xls-Table_O-Unnamed_8
Caption: enrichment of MPNST vs. NF up- and downregulated genes (Tables A to F in **S4 Table**)  Functional characterization of the MPNST vs. NF gene signature.(XLS)  Click here for additional data file
Genes (20): CDK6 COL2A1 DAD1 DDB1 DNA2 EARS2 EME1 EXT1 HMGB1 IMMP1L LIG1 PAICS POLD3 POLR3K PSMA4 RPL36 SEC24B SGO1 SMNDC1 TENT4A

Column: pone.0178316.s004.xls-Table_O-Unnamed_9
Caption: enrichment of MPNST vs. NF up- and downregulated genes (Tables A to F in **S4 Table**)  Functional characterization of the MPNST vs. NF gene signature.(XLS)  Click here for additional data file
Genes (22): APEX1 CANT1 CDKN2C CHEK1 CHERP COL4A1 DARS1 DDOST EGLN3 ERCC2 EXTL2 FBXO5 FEN1 LSM6 MLH1 MRPL13 POLR2B POLR3C PSMA5 RAD54B SEC11A UBE2E3

Column: pone.0178316.s004.xls-Table_O-Unnamed_10
Caption: enrichment of MPNST vs. NF up- and downregulated genes (Tables A to F in **S4 Table**)  Functional characterization of the MPNST vs. NF gene signature.(XLS)  Click here for additional data file
Genes (22): CHEK2 CKS1B COL4A2 CTPS1 DCP2 EPRS1 ERCC3 GLCE LIG1 MRE11 MSH2 POLD3 POLR2C PRPF8 PSMA6 RNASEH1 RPSA SEC23B SEC61G SMC1B STAG2 STT3B

Column: pone.0178316.s004.xls-Table_O-Unnamed_11
Caption: enrichment of MPNST vs. NF up- and downregulated genes (Tables A to F in **S4 Table**)  Functional characterization of the MPNST vs. NF gene signature.(XLS)  Click here for additional data file
Genes (22): APAF1 B4GALT1 COL4A1 COL4A6 DBF4 DCTD ENO1 FARSA FBXO43 GTF2H1 LIG1 LIG3 MSH3 PDE10A POLD1 POLR2D PSMA7 RPL26L1 SEC23A SEC61A1 USP39 XYLT2

Column: pone.0178316.s004.xls-Table_O-Unnamed_12
Caption: enrichment of MPNST vs. NF up- and downregulated genes (Tables A to F in **S4 Table**)  Functional characterization of the MPNST vs. NF gene signature.(XLS)  Click here for additional data file
Genes (21): COL4A2 COL5A1 DPYS GTF2H2 HSPA5 HSPH1 IGF1R IGFBP3 MCM2 NDST4 NUDT5 PARS2 PCNA POLD2 POLR2E PSMB1 RSL24D1 SNRNP27 STT3A XRN2 YWHAQ

Column: pone.0178316.s004.xls-Table_O-Unnamed_13
Caption: enrichment of MPNST vs. NF up- and downregulated genes (Tables A to F in **S4 Table**)  Functional characterization of the MPNST vs. NF gene signature.(XLS)  Click here for additional data file
Genes (21): CANT1 CHEK1 COL4A6 COL5A2 DTYMK EXOSC2 GTF2H3 HS6ST2 LSM6 MAD2L1 MCM3 MGAT2 OXA1L PMS2 POLE3 POLR2H PSMB4 RAD51 RPL4 SEC61B SHISA5

Column: pone.0178316.s004.xls-Table_O-Unnamed_14
Caption: enrichment of MPNST vs. NF up- and downregulated genes (Tables A to F in **S4 Table**)  Functional characterization of the MPNST vs. NF gene signature.(XLS)  Click here for additional data file
Genes (21): ADSL ANAPC5 CHEK2 COL6A2 CREBBP DUT GTSE1 HS2ST1 IARS1 LIG1 LMAN2 LSM5 MCM4 MGAT5 POLD1 POLR2I PSMB5 RAD51C RPL6 SRPRB U2AF2

Column: pone.0178316.s004.xls-Table_O-Unnamed_15
Caption: enrichment of MPNST vs. NF up- and downregulated genes (Tables A to F in **S4 Table**)  Functional characterization of the MPNST vs. NF gene signature.(XLS)  Click here for additional data file
Genes (21): ADSS2 ANAPC11 COL6A3 CREBBP CTBP2 CYCS ERP29 HNRNPA3 HS3ST3B1 KARS1 LSM4 MCM5 MNAT1 NME7 POLD2 POLR2J PSMB7 RPA1 RPL7 RPN2 SPCS3

Column: pone.0178316.s004.xls-Table_O-Unnamed_16
Caption: enrichment of MPNST vs. NF up- and downregulated genes (Tables A to F in **S4 Table**)  Functional characterization of the MPNST vs. NF gene signature.(XLS)  Click here for additional data file
Genes (21): BAX CKAP4 COL11A1 DGUOK DVL2 E2F1 HS3ST3A1 ITPA LSM3 MCM6 MOGS NCBP2 PCNA PLK1 POLE POLR1E PSMC4 RFC2 RPA2 RPL8 SRP9

Column: pone.0178316.s004.xls-Table_O-Unnamed_17
Caption: enrichment of MPNST vs. NF up- and downregulated genes (Tables A to F in **S4 Table**)  Functional characterization of the MPNST vs. NF gene signature.(XLS)  Click here for additional data file
Genes (21): ACIN1 ALG8 CNOT7 COMP DVL3 E2F2 FHIT MCM7 NARS1 NME1 POLE2 POLE3 POLR3D PPP1CC PSMD1 RFC3 RPA3 RPL9 RRM2 SEC63 SRP54

Column: pone.0178316.s004.xls-Table_O-Unnamed_18
Caption: enrichment of MPNST vs. NF up- and downregulated genes (Tables A to F in **S4 Table**)  Functional characterization of the MPNST vs. NF gene signature.(XLS)  Click here for additional data file
Genes (21): ATF6B BLM E2F1 E2F3 FN1 GART HSPD1 LARS1 NEIL3 NME2 PCNA POLD1 POLR1B PPP2R5D PSMD2 RFC4 RPL18 SNRNP200 SRP68 TSC2 TUSC3

Column: pone.0178316.s004.xls-Table_O-Unnamed_19
Caption: enrichment of MPNST vs. NF up- and downregulated genes (Tables A to F in **S4 Table**)  Functional characterization of the MPNST vs. NF gene signature.(XLS)  Click here for additional data file
Genes (19): ALG10 BRCA2 CASP3 CNOT2 DAD1 E2F2 LAMA1 NME4 ORC6 PDE7B POLD2 POLE3 POLE4 POLR1C PPP3CA PSMD11 RFC5 RPL18A SRP72

Column: pone.0178316.s004.xls-Table_O-Unnamed_20
Caption: enrichment of MPNST vs. NF up- and downregulated genes (Tables A to F in **S4 Table**)  Functional characterization of the MPNST vs. NF gene signature.(XLS)  Click here for additional data file
Genes (18): ABL1 ANAPC1 B4GALT3 CASP8 CNOT3 DDOST E2F3 HMMR NME7 POLA1 POLE POLR1D PSMD12 RARS1 RPA1 RPL22 SF3B3 TDG

Column: pone.0178316.s004.xls-Table_O-Unnamed_21
Caption: enrichment of MPNST vs. NF up- and downregulated genes (Tables A to F in **S4 Table**)  Functional characterization of the MPNST vs. NF gene signature.(XLS)  Click here for additional data file
Genes (18): APRT AURKA B4GALT2 LSM5 MECOM PARN POLD1 POLE2 POLR3K PPM1D RAD54L RPA2 RPL27 SMC1B STT3B TARS1 TNC UNG

Column: pone.0178316.s004.xls-Table_O-Unnamed_22
Caption: enrichment of MPNST vs. NF up- and downregulated genes (Tables A to F in **S4 Table**)  Functional characterization of the MPNST vs. NF gene signature.(XLS)  Click here for additional data file
Genes (16): BUB1 DPM2 ERN1 EXOSC3 FGF5 HDAC1 IMPDH2 ITGA4 LSM4 POLD2 POLE3 POLE4 RPA3 RPL30 TNFRSF10B XRCC1

Column: pone.0178316.s004.xls-Table_O-Unnamed_23
Caption: enrichment of MPNST vs. NF up- and downregulated genes (Tables A to F in **S4 Table**)  Functional characterization of the MPNST vs. NF gene signature.(XLS)  Click here for additional data file
Genes (14): CAMK2D CCNB1 EXO1 EXOSC1 FGF14 HDAC2 ITGA5 ITPA POLA1 POLE PRPF31 RFC2 RPL28 SEC31A

Column: pone.0178316.s004.xls-Table_O-Unnamed_24
Caption: enrichment of MPNST vs. NF up- and downregulated genes (Tables A to F in **S4 Table**)  Functional characterization of the MPNST vs. NF gene signature.(XLS)  Click here for additional data file
Genes (13): ATF6 ATIC CCND2 EXOSC9 FGFR1 ITGB5 LSM3 MAD2L1 POLD1 POLE2 RFC3 RPL29 SMC1A

Column: pone.0178316.s004.xls-Table_O-Unnamed_25
Caption: enrichment of MPNST vs. NF up- and downregulated genes (Tables A to F in **S4 Table**)  Functional characterization of the MPNST vs. NF gene signature.(XLS)  Click here for additional data file
Genes (13): CCNE1 CDC23 EXOSC4 FN1 LAMB1 NME1 POLD2 PRIM1 RBMX RFC4 RPL31 SEC61G SMAD3

Column: pone.0178316.s004.xls-Table_O-Unnamed_26
Caption: enrichment of MPNST vs. NF up- and downregulated genes (Tables A to F in **S4 Table**)  Functional characterization of the MPNST vs. NF gene signature.(XLS)  Click here for additional data file
Genes (13): ABL1 CCNB2 CDC16 EIF2AK1 EXOSC5 HNRNPA1 MCM2 NME2 POLE PRIM2 RFC5 RPL32 SDC1

Column: pone.0178316.s004.xls-Table_O-Unnamed_27
Caption: enrichment of MPNST vs. NF up- and downregulated genes (Tables A to F in **S4 Table**)  Functional characterization of the MPNST vs. NF gene signature.(XLS)  Click here for additional data file
Genes (13): CCNB1 CCNE2 CNOT6 ERLEC1 HNRNPC MCM3 NME4 POLE2 POLE4 RPA1 RPL37 SDC2 STK36

Column: pone.0178316.s004.xls-Table_O-Unnamed_28
Caption: enrichment of MPNST vs. NF up- and downregulated genes (Tables A to F in **S4 Table**)  Functional characterization of the MPNST vs. NF gene signature.(XLS)  Click here for additional data file
Genes (12): CCNE1 GLI2 HSPA8 LSM2 MCM4 POLR1D POLR2B RFC2 RPA2 RPL37A SEC61A1 SPP1

Column: pone.0178316.s004.xls-Table_O-Unnamed_29
Caption: enrichment of MPNST vs. NF up- and downregulated genes (Tables A to F in **S4 Table**)  Functional characterization of the MPNST vs. NF gene signature.(XLS)  Click here for additional data file
Genes (12): GLI3 MAGOH MCM5 PAPOLG PDE1A PKMYT1 POLR2C RFC3 RPA3 RPL38 THBS3 UBQLN2

Column: pone.0178316.s004.xls-Table_O-Unnamed_30
Caption: enrichment of MPNST vs. NF up- and downregulated genes (Tables A to F in **S4 Table**)  Functional characterization of the MPNST vs. NF gene signature.(XLS)  Click here for additional data file
Genes (12): CUL4B EDC3 ERO1A LAMA1 MCM6 NCBP1 PDE3A POLR2D RFC4 RPL36A SMC3 THBS4

Column: pone.0178316.s004.xls-Table_O-Unnamed_31
Caption: enrichment of MPNST vs. NF up- and downregulated genes (Tables A to F in **S4 Table**)  Functional characterization of the MPNST vs. NF gene signature.(XLS)  Click here for additional data file
Genes (11): CCNB2 GRB2 HSPA5 ITGA10 MCM7 PDE4B PNPT1 POLR2E RFC5 RPLP0 SNU13

Column: pone.0178316.s004.xls-Table_O-Unnamed_32
Caption: enrichment of MPNST vs. NF up- and downregulated genes (Tables A to F in **S4 Table**)  Functional characterization of the MPNST vs. NF gene signature.(XLS)  Click here for additional data file
Genes (10): CCNE2 CNOT9 HSPA8 ITGA8 MSH6 ORC1 PDE6D POLR2H RPA1 RPLP1

Column: pone.0178316.s004.xls-Table_O-Unnamed_33
Caption: enrichment of MPNST vs. NF up- and downregulated genes (Tables A to F in **S4 Table**)  Functional characterization of the MPNST vs. NF gene signature.(XLS)  Click here for additional data file
Genes (10): HDAC1 ORC2 PDE7A POLR2I PPIL1 PTTG1 RPA2 RPS2 STT3A SV2A

Column: pone.0178316.s004.xls-Table_O-Unnamed_34
Caption: enrichment of MPNST vs. NF up- and downregulated genes (Tables A to F in **S4 Table**)  Functional characterization of the MPNST vs. NF gene signature.(XLS)  Click here for additional data file
Genes (9): ENPP1 ESPL1 HDAC2 LMAN1 ORC5 POLR2J RPA3 RPS5 WBP11

Column: pone.0178316.s004.xls-Table_O-Unnamed_35
Caption: enrichment of MPNST vs. NF up- and downregulated genes (Tables A to F in **S4 Table**)  Functional characterization of the MPNST vs. NF gene signature.(XLS)  Click here for additional data file
Genes (9): CDC20 HGF P4HB PCNA PLRG1 POLR3K PRIM1 RNASEH2B RPS7

Column: pone.0178316.s004.xls-Table_O-Unnamed_36
Caption: enrichment of MPNST vs. NF up- and downregulated genes (Tables A to F in **S4 Table**)  Functional characterization of the MPNST vs. NF gene signature.(XLS)  Click here for additional data file
Genes (8): ANAPC5 BIRC5 CDC25C DERL2 MAGOHB PFAS PRIM2 RPS10

Column: pone.0178316.s004.xls-Table_O-Unnamed_37
Caption: enrichment of MPNST vs. NF up- and downregulated genes (Tables A to F in **S4 Table**)  Functional characterization of the MPNST vs. NF gene signature.(XLS)  Click here for additional data file
Genes (8): ANAPC11 CDC27 CTPS2 IGF1R MBTPS2 PKLR PRPF40A RPS11

Column: pone.0178316.s004.xls-Table_O-Unnamed_38
Caption: enrichment of MPNST vs. NF up- and downregulated genes (Tables A to F in **S4 Table**)  Functional characterization of the MPNST vs. NF gene signature.(XLS)  Click here for additional data file
Genes (7): LAMB1 PLK1 POLE3 POLE4 PRKCSH RPS15 THOC2

Column: pone.0178316.s004.xls-Table_O-Unnamed_39
Caption: enrichment of MPNST vs. NF up- and downregulated genes (Tables A to F in **S4 Table**)  Functional characterization of the MPNST vs. NF gene signature.(XLS)  Click here for additional data file
Genes (7): ARNT LSM2 POLA1 RAD21 RPS16 RRM1 SAR1A

Column: pone.0178316.s004.xls-Table_O-Unnamed_40
Caption: enrichment of MPNST vs. NF up- and downregulated genes (Tables A to F in **S4 Table**)  Functional characterization of the MPNST vs. NF gene signature.(XLS)  Click here for additional data file
Genes (7): POLD1 RBL1 RPS18 RRM2 SMAD3 SRSF1 UGGT1

Column: pone.0178316.s004.xls-Table_O-Unnamed_41
Caption: enrichment of MPNST vs. NF up- and downregulated genes (Tables A to F in **S4 Table**)  Functional characterization of the MPNST vs. NF gene signature.(XLS)  Click here for additional data file
Genes (7): ANAPC1 MLH1 POLD2 POLR1E RPS19 SRSF2 UBQLN4

Column: pone.0178316.s004.xls-Table_O-Unnamed_42
Caption: enrichment of MPNST vs. NF up- and downregulated genes (Tables A to F in **S4 Table**)  Functional characterization of the MPNST vs. NF gene signature.(XLS)  Click here for additional data file
Genes (7): BAX MMP1 POLE POLR3D RPS27A SKP2 SRSF6

Column: pone.0178316.s004.xls-Table_O-Unnamed_43
Caption: enrichment of MPNST vs. NF up- and downregulated genes (Tables A to F in **S4 Table**)  Functional characterization of the MPNST vs. NF gene signature.(XLS)  Click here for additional data file
Genes (7): BUB1 MMP9 POLE2 RPN2 RPS28 SRSF7 TK1

Column: pone.0178316.s004.xls-Table_O-Unnamed_44
Caption: enrichment of MPNST vs. NF up- and downregulated genes (Tables A to F in **S4 Table**)  Functional characterization of the MPNST vs. NF gene signature.(XLS)  Click here for additional data file
Genes (7): BUB1B MSH2 POLR2B RPS29 RRBP1 TRA2B TYMS

Column: pone.0178316.s004.xls-Table_O-Unnamed_45
Caption: enrichment of MPNST vs. NF up- and downregulated genes (Tables A to F in **S4 Table**)  Functional characterization of the MPNST vs. NF gene signature.(XLS)  Click here for additional data file
Genes (7): MSH3 POLR2C SEC13 SNRPA TFDP2 UBA52 UCK2

Column: pone.0178316.s004.xls-Table_O-Unnamed_46
Caption: enrichment of MPNST vs. NF up- and downregulated genes (Tables A to F in **S4 Table**)  Functional characterization of the MPNST vs. NF gene signature.(XLS)  Click here for additional data file
Genes (7): NRAS POLR2D RPL14 SNRPA1 SSR1 TGFB2 UMPS

Column: pone.0178316.s004.xls-Table_O-Unnamed_47
Caption: enrichment of MPNST vs. NF up- and downregulated genes (Tables A to F in **S4 Table**)  Functional characterization of the MPNST vs. NF gene signature.(XLS)  Click here for additional data file
Genes (6): CAD PIAS4 POLR2E SNRPB SSR2 TGFB3

Column: pone.0178316.s004.xls-Table_O-Unnamed_48
Caption: enrichment of MPNST vs. NF up- and downregulated genes (Tables A to F in **S4 Table**)  Functional characterization of the MPNST vs. NF gene signature.(XLS)  Click here for additional data file
Genes (6): POLR1B POLR2H SNRPC SSR3 SUFU TTK

Column: pone.0178316.s004.xls-Table_O-Unnamed_49
Caption: enrichment of MPNST vs. NF up- and downregulated genes (Tables A to F in **S4 Table**)  Functional characterization of the MPNST vs. NF gene signature.(XLS)  Click here for additional data file
Genes (6): PGF PNPT1 POLR2I SNRPD1 SSR4 WEE1

Column: pone.0178316.s004.xls-Table_O-Unnamed_50
Caption: enrichment of MPNST vs. NF up- and downregulated genes (Tables A to F in **S4 Table**)  Functional characterization of the MPNST vs. NF gene signature.(XLS)  Click here for additional data file
Genes (6): HSP90B1 PIK3R2 POLR1C POLR2J SMC1A SNRPD2

Column: pone.0178316.s004.xls-Table_O-Unnamed_51
Caption: enrichment of MPNST vs. NF up- and downregulated genes (Tables A to F in **S4 Table**)  Functional characterization of the MPNST vs. NF gene signature.(XLS)  Click here for additional data file
Genes (5): CDC7 PLCG1 PPAT SNRPD3 UBE2D2

Column: pone.0178316.s004.xls-Table_O-Unnamed_52
Caption: enrichment of MPNST vs. NF up- and downregulated genes (Tables A to F in **S4 Table**)  Functional characterization of the MPNST vs. NF gene signature.(XLS)  Click here for additional data file
Genes (5): CDC45 CYCS MOGS PRIM1 SNRPE

Column: pone.0178316.s004.xls-Table_O-Unnamed_53
Caption: enrichment of MPNST vs. NF up- and downregulated genes (Tables A to F in **S4 Table**)  Functional characterization of the MPNST vs. NF gene signature.(XLS)  Click here for additional data file
Genes (5): DERL1 MAD1L1 PPARD PRIM2 SNRPF

Column: pone.0178316.s004.xls-Table_O-Unnamed_54
Caption: enrichment of MPNST vs. NF up- and downregulated genes (Tables A to F in **S4 Table**)  Functional characterization of the MPNST vs. NF gene signature.(XLS)  Click here for additional data file
Genes (5): CDC23 MAP2K2 POLE4 SNRPG TUSC3

Column: pone.0178316.s004.xls-Table_O-Unnamed_55
Caption: enrichment of MPNST vs. NF up- and downregulated genes (Tables A to F in **S4 Table**)  Functional characterization of the MPNST vs. NF gene signature.(XLS)  Click here for additional data file
Genes (5): CDC16 DNAJC5 PTGS2 RRM1 SF3A2

Column: pone.0178316.s004.xls-Table_O-Unnamed_56
Caption: enrichment of MPNST vs. NF up- and downregulated genes (Tables A to F in **S4 Table**)  Functional characterization of the MPNST vs. NF gene signature.(XLS)  Click here for additional data file
Genes (5): BAX CCNA2 RRM2 SF3B5 TXNDC5

Column: pone.0178316.s004.xls-Table_O-Unnamed_57
Caption: enrichment of MPNST vs. NF up- and downregulated genes (Tables A to F in **S4 Table**)  Functional characterization of the MPNST vs. NF gene signature.(XLS)  Click here for additional data file
Genes (5): CCNB1 MBTPS1 POLR1E RAC1 THOC3

Column: pone.0178316.s004.xls-Table_O-Unnamed_58
Caption: enrichment of MPNST vs. NF up- and downregulated genes (Tables A to F in **S4 Table**)  Functional characterization of the MPNST vs. NF gene signature.(XLS)  Click here for additional data file
Genes (5): BAG2 CCND2 PHF5A POLR3D RAD51

Column: pone.0178316.s004.xls-Table_O-Unnamed_59
Caption: enrichment of MPNST vs. NF up- and downregulated genes (Tables A to F in **S4 Table**)  Functional characterization of the MPNST vs. NF gene signature.(XLS)  Click here for additional data file
Genes (5): CCNE1 PDIA4 POLR1B RAF1 SRSF9

Column: pone.0178316.s004.xls-Table_O-Unnamed_60
Caption: enrichment of MPNST vs. NF up- and downregulated genes (Tables A to F in **S4 Table**)  Functional characterization of the MPNST vs. NF gene signature.(XLS)  Click here for additional data file
Genes (5): BUD31 EDEM1 PKMYT1 PNPT1 RALA

Column: pone.0178316.s004.xls-Table_O-Unnamed_61
Caption: enrichment of MPNST vs. NF up- and downregulated genes (Tables A to F in **S4 Table**)  Functional characterization of the MPNST vs. NF gene signature.(XLS)  Click here for additional data file
Genes (5): GMPS PRPF4 RALB SEC24D SMC3

Column: pone.0178316.s004.xls-Table_P-Unnamed_6
Caption: enrichment of MPNST vs. NF up- and downregulated genes (Tables A to F in **S4 Table**)  Functional characterization of the MPNST vs. NF gene signature.(XLS)  Click here for additional data file
Genes (24): ADCY6 ADH1A AKT3 ALDH2 ARPC1A CA5B CD55 CKB CMA1 CNTN1 CSF1 DGKB DLAT DPYD FCER1A GLUD1 HACD2 INMT JMJD7-PLA2G4B KRAS MGLL NAMPT NOD1 NR1H3

Column: pone.0178316.s004.xls-Table_P-Unnamed_7
Caption: enrichment of MPNST vs. NF up- and downregulated genes (Tables A to F in **S4 Table**)  Functional characterization of the MPNST vs. NF gene signature.(XLS)  Click here for additional data file
Genes (35): ACAA1 ADH1B ALDH2 ALDH9A1 APC2 CDKN1A CDKN2A CFD CGA CKMT1B CLDN19 CLTB CPA3 CPT1B CSF1R CST2 CYP1B1 DGKG EGLN2 GLUD1 GLUD2 JMJD7-PLA2G4B LDHD LILRB3 MBOAT2 MS4A2 MYL12B NLRP3 NR3C2 NT5C2 PATJ RASGRP2 SORBS1 TLR6 ZNF274

Column: pone.0178316.s004.xls-Table_P-Unnamed_8
Caption: enrichment of MPNST vs. NF up- and downregulated genes (Tables A to F in **S4 Table**)  Functional characterization of the MPNST vs. NF gene signature.(XLS)  Click here for additional data file
Genes (32): A2M ACSL1 ADCY6 ADH5 ALDH2 ALDH3A2 ALDH9A1 AQP1 ARPC1A ATP1A1 CDKN2A CRK CSF2RA CST3 CTNNA3 CTSG CXCR6 DGKB ELOVL2 FCER1A GLUD2 GSK3B HLA-DMB MAP3K8 MYL12B NLGN1 NMNAT2 PLCB1 RALBP1 RASGRP1 SLC27A2 TAB3

Column: pone.0178316.s004.xls-Table_P-Unnamed_9
Caption: enrichment of MPNST vs. NF up- and downregulated genes (Tables A to F in **S4 Table**)  Functional characterization of the MPNST vs. NF gene signature.(XLS)  Click here for additional data file
Genes (40): ACAD8 ACSL6 AGTR1 ALDH3A2 ALDH9A1 AOX1 APC2 ARHGAP35 ATP1A1 ATP1A2 BIRC3 BLNK CCL27 CFL2 CPT1B CSF3R CST4 CTTN DGKG ELOVL5 EPAS1 EXOC3 F3 FOXO1 GAB1 GLUL GNAQ GSK3B HBEGF HDC HLA-DOA IFNAR1 IKBKB INPP1 JUN KRAS MLYCD MS4A2 NFASC RASGRP2

Column: pone.0178316.s004.xls-Table_P-Unnamed_10
Caption: enrichment of MPNST vs. NF up- and downregulated genes (Tables A to F in **S4 Table**)  Functional characterization of the MPNST vs. NF gene signature.(XLS)  Click here for additional data file
Genes (34): ACAA1 ACACB ADCY6 ADRA1A ALDH2 ALDH3A2 ATP1A2 ATP1A3 CA3 CD55 CDKN2B CLDN19 CPT2 CRK ENPEP ERBB3 F10 FLOT2 GAB1 GADD45G GSK3B HLA-DOB HNMT ICOSLG IFNAR2 IKBKB ILK INPP5D KRAS MLYCD NT5E PLCB1 SCD SHC4

Column: pone.0178316.s004.xls-Table_P-Unnamed_11
Caption: enrichment of MPNST vs. NF up- and downregulated genes (Tables A to F in **S4 Table**)  Functional characterization of the MPNST vs. NF gene signature.(XLS)  Click here for additional data file
Genes (37): ACACB ACADM ACE2 ALDH2 ALDH9A1 AMD1 ARHGEF26 ATP1A3 ATP1B2 BIRC3 CA4 CADM1 CCR5 CTTN DBI DOCK2 FLT3 GAB1 GNAQ HADH HLA-DRB1 IKBKB IL1B INPP5D ITPK1 JUN KRAS MAOA MAP3K8 NMRK1 PDGFA PLCB1 RALBP1 RHOQ SERPIND1 SMAD2 TECR

Column: pone.0178316.s004.xls-Table_P-Unnamed_12
Caption: enrichment of MPNST vs. NF up- and downregulated genes (Tables A to F in **S4 Table**)  Functional characterization of the MPNST vs. NF gene signature.(XLS)  Click here for additional data file
Genes (35): ACAT1 ACSL1 ALDH3A2 ALDH7A1 AMY1A AOX1 ATP1B2 ATP1B3 BST1 CFH CRK CTNNA3 EPB41L1 FABP3 GATM GP1BA GSK3B GSN HLA-DRB5 HMGCL IBSP IL18 IL1B ITPR2 JUN KRAS LCP2 LEP MAOB MKNK2 MYC NEGR1 PDGFB RASSF1 SMAD4
